Paper: PMC7343322
Source: Rummagene, which extracts columns of genes from supplementary tables. Genes are given as human symbols even where the study used another organism, and not in the table's order.

Column: zns5362.nxml--Unnamed_0
Caption: was increased by 10. Detailed sequences of primers used in PCRs are summarized in **Table 1**  Primer sequences used for scRT-PCR experimentsaGenBank no.GAPDHRXFP3KCNQ2KCNQ3KCNQ4KCNQ5
Genes (6): GAPDH, RXFP3, KCNQ4, KCNQ2, KCNQ3, KCNQ5
